Paper: PMC9169187
Gene lists read by software from the paper's tables and supplementary files (Rummagene). Names were converted to human gene symbols, whatever the organism studied; row order is not kept.

Column: JCLA-36-e24451.nxml--Hub_genes
Caption: be key genes in the development of gout. Basic information is shown in Table **1**  Basic information of hub genesJUNFOSPTGS2NR4A2TNFAIP3
Genes (5): PTGS2, FOS, NR4A2, TNFAIP3, JUN
